Paper: PMC11439080
Gene lists read by software from the paper's tables and supplementary files (Rummagene). Names were converted to human gene symbols, whatever the organism studied; row order is not kept.

Column: 42003_2024_Article_6893.nxml-Table_1-Unnamed_6
Genes (7): CBX8 DNAL1 RP1 RP2 RPLP1 RPLP2 TGM1
